Source: Rummagene, which extracts columns of genes from supplementary tables. Genes are given as human symbols even where the study used another organism, and not in the table's order.

Genes (14): C2, C5, C9, C12orf57, C6, PLAC8, C7, NUCLEOLIN, BBS9, POLR3H, C4A, SUPT20H, TBL1XR1, C3
Column: MOL2-19-412-s002.docx-0-Sample_ID

Genes (14): KRT3, KRT14, KRT19, KRT20, KRT4, KRT9, KRT17, KRT7, KRT16, KRT15, KRT1, KRT5, KRT10, KRT18
Column: MOL2-19-412-s002.docx-2-Sample_ID

Paper: PMC11793011
